Paper: PMC6591962
Gene lists read by software from the paper's tables and supplementary files (Rummagene). Names were converted to human gene symbols, whatever the organism studied; row order is not kept.

Column: 13148_2019_689_MOESM2_ESM.xlsx-S_Table3-Unnamed_6
Caption: of 6 million raw reads pair similar to the plasma samples (see Additional file **2**)  Supplementary Tables S1–S8. (XLSX 180 kb)
Genes (88): ACTG1, AGRN, ALOX5, ATP6V1B1, BCAT1, BDH1, BEND4, CAPN2, CD151, CFAP74, CPLX1, CREB3L1, EFCC1, ESPN, ESR1, F12, F7, FAM43A, GATA4, GATA6, GDF15, GLS, GRAMD2B, GRP, GSTO2, GYPC, HHEX, HPSE2, IGF2, IHH, IRF4, IRX4, ITPKA, KCNN3, KCNQ5, KHDRBS1, MAP10, MAST3, MDFI, MPPED1, MREG, MRGPRF, MYL12A, NFKBID, NRG2, OPLAH, OVOL2, OXR1, PALM2AKAP2, PAX2, PAX8, PC, PDE4D, PDGFA, POMGNT1, PRSS56, RAI1, RASSF1, RCN3, RIPOR1, SAMD11, SARM1, SFT2D3, SGMS1, SH3PXD2A, SHH, SIGIRR, SLC5A10, SLC9A2, SMAD7, SMG6, SND1, SOX13, SYNE1, TFR2, TIAM1, TJP2, TMEM176A, TRIM15, TRIM2, TSPAN9, VAX2, WNT6, WNT7A, ZIC1, ZMIZ1, ZNF529, ZNF671
